Paper: PMC6704154 (part 2 of 2)
Source: Rummagene, which extracts columns of genes from supplementary tables. Genes are given as human symbols even where the study used another organism, and not in the table's order.

Column: 41467_2019_11783_MOESM8_ESM.xlsx-Sheet1-Supplementary_Data_5_List_of_312_differentially_expressed_genes_between_TBM_cases_and_other_infection_OI_controls_in_ventricular_CSF
Caption: controls (Supplementary Data 4) and identified 312 genes that were differentially expressed (padj < 0.0**5**)  Supplementary Data 5
Genes (268): CXCL9 CKAP4 CALHM6 STX4 NBPF8 KCNA2 ARAP1 SLCO4A1 CSTB CCL3L3 LSP1 GTPBP1 NCOR2 NBPF14 FAM50A ADAM17 SLC16A3 MCEMP1 EHD1 LTF HK3 STAT6 BSN MAP2K3 RALGDS RALGAPA2 CD177 MMP25 INSYN1 MMP9 AP5Z1 FRMD3 SHANK3 GSTM5 SLC43A2 DYNLT4 RASGEF1B MYADM MARCO PTPN6 MICAL1 UNC13D HIP1 MEIS3 ZHX2 TPPP ZCCHC24 CSNK1G2 ALDH6A1 ALPL KIFC3 UPP1 CCL20 SUPT6H PPP1R15A FMNL1 PDLIM7 CSGALNACT2 CCL3 RABGEF1 TPD52L2 NFKBIA MAP1A PROK2 POR CCL4 ZC3H12A TNIP3 ZFP36 SHANK1 NCAN C1orf115 AMPD3 SH3BP5 ATG7 B3GAT1 PLAUR DENND3 CXCL11 PTK2B DNAJC5 STS MIDN FHIP1B CSRNP1 ARHGDIA TIMP1 ADGRG3 SVIL G0S2 CHI3L1 FLOT1 OPHN1 PPIF JPH4 SLC43A3 TRIM25 LPCAT1 STAT5B FOSL2 MCTP2 NLRP3 VAV1 NAMPT GNA15 BATF METRNL QSOX1 IL1A ABCA1 OGFR IRAK2 FBXL16 RNF157 ELL ADM SELENOW CPED1 IER5 SLITRK2 CCL4L2 KBTBD3 GRAMD1A SLC6A6 CD82 CDC42EP3 FADS2 IVNS1ABP PPP1R1B STXBP2 DOT1L PLIN2 ADORA2A APOBR IL4R FERMT3 ALDH1A1 MLC1 ADAM8 DDIT4 FCAR FBRS TNFRSF1B PLEKHB1 IER3 EHBP1L1 TUBB2B CYTH4 IER2 SYT5 ACTN1 ZSWIM8 MYH9 STOML1 NBPF26 IRAK1 GLRX5 VNN1 MZT2A PREX1 PLK3 TEF DENND5A HSPA1B LGALS3 NFKBID SLCO2B1 SNPH CSRP1 PACSIN1 VEGFA CCDC88B STK10 PAQR8 ARHGAP26 MYO9B MGAM NAPA CSNK1D PFKFB3 MMP19 SAFB2 GMIP PTCH2 GRK6 IQSEC3 CWC25 ARHGAP9 VNN2 OSM RGL2 AMOT SLC25A37 CXCL2 IGDCC4 IRF2BPL PLEK SLC17A7 TOR1B CHIC2 SMIM10L2A NFKBIZ TUBB4A CABLES1 ARRB2 TNIP2 PLXNC1 SH3BP2 TOM1 ZFP36L1 S100A8 PIM3 TTYH1 VASP JARID2 TNIP1 HELZ2 DDAH1 IL1R1 GPAT4 BASP1 TCIRG1 PAQR6 STK40 DENND2B CDC37 SPI1 TRPM2 ADCYAP1R1 LGALS1 LYNX1 DNAJB1 ACSL1 NUP58 TYK2 SLC25A23 SRCIN1 KCNJ10 MTMR3 IMPDH1 AGPAT1 MT3 PLCD3 FAIM2 MRPS7 KCNQ2 PPP2R2C R3HDM4 NIBAN2 USP18 TRAF1 SLC11A1 HPSE TNFRSF14 NUMB TNF RXRA SLC13A4 S100A12 KDM6B DYSF ANOS1 ASPNAT RERG ZNF316 SBNO2 MYO1F ITGAX

Column: 41467_2019_11783_MOESM8_ESM.xlsx-Sheet1-Unnamed_1
Caption: controls (Supplementary Data 4) and identified 312 genes that were differentially expressed (padj < 0.0**5**)  Supplementary Data 5
Genes (274): PLEK EHBP1L1 JARID2 ANOS1 KBTBD3 CSGALNACT2 KCNQ2 GLRX5 ELL OPHN1 SLCO2B1 SH3BP5 IQSEC3 BATF GMIP NBPF26 TNFRSF14 CSTB FHIP1B IMPDH1 PPP1R15A ATG7 METRNL TPPP MAP2K3 AMOT SLC25A23 DYSF NFKBID JPH4 FADS2 IER5 ADAM17 PREX1 LPCAT1 ALDH1A1 ARAP1 APOBR ADM UNC13D RXRA KCNA2 MEIS3 AMPD3 SLCO4A1 PLAUR MAP1A CSNK1D AGPAT1 OSM FCAR PLCD3 ZFP36 CD82 LTF MT3 ARRB2 CKAP4 ZC3H12A VAV1 CXCL2 C1orf115 B3GAT1 RNF157 CCDC88B CSNK1G2 IRAK1 ALPL SLC25A37 KCNJ10 OGFR CWC25 GTPBP1 ALDH6A1 TNIP3 RASGEF1B MT-ATP6 ARHGDIA STX4 NCOR2 STOML1 MCEMP1 CCL20 PPIF STS PLXNC1 MICAL1 MYADM S100A12 MT-ND2 IVNS1ABP PFKFB3 CSRNP1 FAIM2 QSOX1 NFKBIZ CSRP1 ARHGAP26 CD177 SUPT6H PLIN2 RGL2 SLITRK2 HK3 NBPF8 TIMP1 SLC6A6 ADAM8 BSN PLK3 ZHX2 CPED1 DENND3 STAT5B RALGAPA2 KIFC3 ADCYAP1R1 ABCA1 TOM1 STK10 TNIP2 IL1A SNPH VNN1 SLC13A4 LGALS3 SLC17A7 FERMT3 AP5Z1 DDIT4 PTK2B GNA15 TRAF1 SYT5 MRPS7 PAQR6 STK40 DOT1L SRCIN1 LSP1 CYTH4 LYNX1 VASP RERG NUP58 IL4R MCTP2 TNIP1 DYNLT4 HSPA1B MYO9B DDAH1 STXBP2 SH3BP2 ADORA2A SLC16A3 TNFRSF1B ZFP36L1 GSTM5 TRIM25 TNF TRPM2 CCL3 CABLES1 MLC1 TPD52L2 G0S2 PIM3 CHIC2 PTCH2 MIDN HIP1 EHD1 CDC37 SLC11A1 NUMB UPP1 FAM50A RABGEF1 DNAJC5 MMP25 SLC43A3 MYH9 CXCL9 CCL4L2 MT-ND6 HELZ2 IER2 DENND5A SPI1 CHI3L1 NCAN TCIRG1 ITGAX ACSL1 HPSE MT-ND5 ARHGAP9 PROK2 FRMD3 CCL3L3 MMP19 NAMPT ASPNAT SAFB2 SHANK1 KDM6B IL1R1 TEF NBPF14 PTPN6 CXCL11 ACTN1 MARCO FBXL16 PAQR8 MT-ATP8 TUBB4A FOSL2 VNN2 PLEKHB1 RALGDS NFKBIA SELENOW BASP1 INSYN1 ZSWIM8 ADGRG3 ZNF316 DENND2B IRF2BPL MZT2A FBRS NIBAN2 PACSIN1 R3HDM4 CALHM6 STAT6 GRK6 TYK2 CCL4 ZCCHC24 TOR1B FMNL1 GRAMD1A IRAK2 SLC43A2 IGDCC4 PPP1R1B PDLIM7 LGALS1 SVIL TTYH1 SHANK3 MMP9 POR TUBB2B MGAM FLOT1 CDC42EP3 PPP2R2C SBNO2 NLRP3 NPIPB3 GPAT4 MYO1F NAPA SMIM10L2A IER3 MTMR3 S100A8 VEGFA USP18 DNAJB1

Column: 41467_2019_11783_MOESM10_ESM.xlsx-Sheet1-Unnamed_1
Caption: definite TBM, as well as to definite-like probable cases (Fig. 2d and Supplementary Data **7**)  Supplementary Data 7
Genes (1396): ZNF365 BCAM ETV1 ACSM2B TCEAL2 KIAA2012 MAGI1 PAIP2B KANK2 PRODH SGSM1 SLC22A17 OPALIN ENKUR TEX13C KCNH5 TMEM179 IQSEC3 GFI1B CSRNP3 TTBK1 OXTR PCDHGB2 EPM2A XKR4 TPBG HSPB8 GPR156 BMPR1A BPI ASXL3 SHANK1 KCNJ3 SLC7A14 C1orf141 RASAL1 CNTNAP4 TLCD3B DNAH2 KIF5A PLA2G2F EFS PCDHGB7 PLEKHH2 SLC13A2 BARX2 NR2E1 LMTK3 ATP10B FABP7 LRRC15 DSEL ERBB3 LRRC3B ARPIN MIPOL1 MAGED4 DACT3 MUC12 NPAP1 GREM1 DNAJC6 FAM221B RBM20 ATP2B2 LONRF2 EML1 FAM13C SRRM3 ADGRG2 LCA5 ELFN1 RIMS4 MPDZ POU3F3 RGS12 GRIN2B EFCAB6 CGB7 LAMA4 C2orf72 FGF14 ACSS3 SEMA3D FSTL1 DCT THNSL2 FZD8 TUBB4A LZTS1 NPAS2 MAFA RALYL PEG3 SLC12A5 SLC16A2 CLXN PCDHGA2 MACROD2 MAPT ZNF462 ARK2C SH3GL3 LRFN5 KCNN2 NHLH2 TTC7B HMGB4 DDR2 AKAP12 LAMA3 NKX6-2 PLEKHB1 RNASE13 REEP2 FGF23 PCK1 BICC1 SLC24A2 DLGAP1 CCKBR NES HTR1F PDE3A PHACTR3 TCTN1 SORCS1 ATP8A2 VANGL2 INSYN1 CRB1 APOBEC4 ZNF423 ARHGEF28 KALRN UNC13C NFATC4 MASP1 PTPRU ADRB1 SLC2A12 DMBX1 CASP14 PPP4R4 NNMT RORB GPR161 COL6A3 ENTREP1 SLC6A17 GPT2 RGS6 PBX1 WTIP MUC2 GPR101 DBNDD1 GLIS3 AKR1C1 SPTBN4 PARD3B TMEM132C PEX5L VIL1 ARHGAP20 DDR1 WNT7B TIMP3 PCDH1 CROCC2 UNC80 FGF13 NKAIN2 SPA17 GRIN2A CPT1C CAPS2 ADAMTS9 ACTR3B PDE7B PTPRD TLCD4 SELENOW NEURL1 SEZ6L TMC5 CFAP210 NYAP1 FRAS1 STX1A PTPN5 CCN2 PTCHD1 NALF1 PRXL2A SLC30A3 LGR4 HR NLGN4X AMER2 DOC2B ADRA1A ACOT11 TRIL CCDC68 EDIL3 CNN2 CHST9 RNF152 CDON BGN VAX1 GPR173 MUC4 FAM229B PLA2G4E ADCY1 CFAP221 GPRC5A MAP6 PEG10 PRMT8 SLITRK2 VXN TRPV6 DNM2 FLRT3 IGFBP3 MAP1A SCN8A C14orf132 GNG7 CXADR LIPH SOX11 AIF1L NEDD4L MYOM3 STOX1 FLG VWA3B GRAMD2A DTNA NAALADL2 METRN PPARGC1A LDB3 KLK15 SLITRK4 RIPPLY2 FGF2 DGKI FZD3 SBSN SNCAIP PLXNA4 IGFBP5 RGS5 LAMC2 CTDSPL LRATD1 MEIS1 ATN1 LRRC7 GRM6 IGDCC4 PPP1R3G C4orf36 ZIC3 ARHGEF10 DLC1 CD34 OR2J2 CREB3L1 FOXI2 OLIG1 HRG NR2F2 SNTN PGA3 KIAA1217 PRRG1 FXYD1 LGR5 ELMOD1 DSCAM EYA4 GPR63 CYP2F1 RIMS3 TCEAL3 PCYT1B NOVA1 PTPN3 DAB1 MPPED2 UBE2QL1 C3orf70 PSG4 LIPG CCDC80 KCNIP3 TLCD5 ASB4 PDE9A KCNC1 ST8SIA5 PCDH17 DLG2 EFHD1 DNM1 WSCD1 ST8SIA3 ZIC2 XKR5 DLK1 NIM1K PDZRN4 MLC1 DDX25 LYNX1 FER DCLK1 SERP2 ERG PAQR9 PNPLA4 IFT54 CDH3 DCDC1 SACK1F CNGB3 CACNA1D ABAT ADAM22 LRTM3 CCDC30 DSPP MCF2L2 LBX1 ERBB4 FRMPD2 LIX1 BCAS1 PALM3 CHST1 ARMCX4 CHIA ATP6V1G2 KCND2 JCAD GJC1 PLCD3 AGBL4 SPTB POU6F2 TYRO3 MYLK GJB4 TUBB3 WFIKKN1 FBXL16 MSRB3 MGAT4C SLC1A6 ONECUT3 CLDN12 SYP NTM MYT1L KCNF1 PCDHA6 MYL9 PCDH7 PHF21B DNAH3 TPBGL NKD1 TMEM196 PTCHD4 TDRP PRDM5 ZFYVE9 CSMD3 CDH6 RBP1 OSBPL6 SLC24A5 WFDC1 BEND6 ANKRD29 GRM4 FGF12 MATCAP2 TRIM71 CYP27C1 TRIM36 STRC ABCC9 MAP7 SPHKAP SLC6A5 ATP9A SAMD14 SCN2B CACNB4 DNAH9 PCDHGA3 MAP7D2 PRLR TRPM3 SIX3 GFAP MOG OR11A1 GRIA4 AK5 STXBP5L ATRNL1 IL5RA GPRASP2 GALNT9 FHL1 SLC36A2 LHFPL6 ZSWIM5 CHD5 CADM2 PAPPA2 LRP6 TPPP SPTBN2 PYGO1 LSAMP CA5A TMEM98 VWF AIFM3 TMEM132B BCL2L2 KANK4 KCNMB4 HSD11B1L KIF1A NR2F1 SLC7A2 RGS8 MAPK8IP2 DCAF8L1 TUNAR TF TOPAZ1 ESRRB EMP2 GOLGA7B FAM78B ZG16 HEPN1 TBR1 NLGN2 FAM110B PDE1A INTU PCDHB13 CFAP69 RHBDL3 SLCO1C1 FAT3 TMEM25 ELAVL3 LRAT COBL FAM135B CLDN1 LRP1B HSPA2 BEX1 CELF3 NRXN3 SLITRK1 GRM5 CHST6 GRIK2 KLHL31 RYR3 PAX2 BRINP1 MICU3 PDGFRA CXXC4 NDRG4 MTURN GAD1 NPTX1 NFIX KIRREL3 BMERB1 CDH11 OTX1 SLC5A1 TCEAL9 S100A1 SCN4A ARMC9 CEP126 ACSM2A CTNNA3 FOXE1 CAMKV CFAP299 PALM2AKAP2 GRID1 KIRREL1 STUM SGIP1 LRP4 EVX2 DIRAS1 ARPP21 MYH14 ADRA2A BMP7 PDE10A SNCA HYDIN ADCYAP1R1 LEP CNTN3 PKD1L2 ADCY5 SATB2 PDE8B FAM237B INA CCDC177 NPR3 CLDN11 HTN1 KCNT1 MGP CLU SYT14 CFAP74 DIPK2B GLRA3 GRID2 DUSP19 GLI3 ASTN1 CACNA1A GALNT15 MSX2 RUNX1T1 KHDRBS3 GARNL3 NEK10 DNAH11 CAMK2A PTHLH MKX MGST3 DPP6 FRRS1L JPH1 NOVA2 SRRM4 DNAJC5B GNAZ PLEKHS1 DPYSL3 PCDHA4 CA10 LRRC55 APLP1 RIMS1 ACKR2 CDH18 ANKRD66 POU2F3 TIE1 NAP1L2 CYP24A1 PITPNM3 AKAP6 SYT16 GPR176 ZIC5 FAM169A FAM181B ZMAT4 CALD1 NKAIN1 PCDHGC4 VSTM2A APCDD1 GNG12 CUX2 CNKSR3 SYBU NOS1 IGSF10 RBFOX2 ANGPTL2 SLC8A2 PLEKHA6 MEX3A GABRQ GRAMD1C SLITRK6 DRC7 ARHGEF25 DGKG MMP16 FAM216B NAV3 PCGF2 STOX2 MUC17 MARVELD2 MYO16 GABRG3 COL6A1 MEIS2 SERTAD4 RERG DUSP15 SLC17A8 RUNDC3A CDH13 IGF2 RXFP1 PPFIBP1 CD9 RBM24 TMCC2 FGF7 ATP13A5 SYNPO PPM1H SAG HUNK RAB36 MAL2 DCX PAWR SHANK2 CHRM1 ATCAY NRK PGF ANO3 KIAA0408 OTOA KCNK1 FAM47E KLK11 ZNF471 MT1X ADIPOQ TRO AGT PTCH1 CABP1 HLF MAPK8IP1 RIMBP2 ROBO4 GJB6 SMIM10 PCDHB14 CACNA1C STEAP2 PKIG CLIC6 STC1 DMKN AMER3 PROKR1 ANKFN1 ERC2 HSPA12A SLC22A8 ZAN SLC25A48 PDE11A MCF2L MLIP ZNF536 DSP VSNL1 CBLN2 LIN28A SNAP25 GABRB2 PAX6 NCKAP1 LRP12 CAP2 MAST1 CFAP92 MYO6 PALMD NRSN2 SHH TCF23 DMTN PCDH8 RPS6KA6 PMP2 KIAA1755 DISP2 SALL3 WWTR1 SCRT2 ARNT2 FIGN STK32A ST6GAL2 KIAA1549 SCN7A EMX2 RNF32 SRPRA PCDH11X SLC6A8 TENM3 HS6ST3 SP6 PCSK1N PAX1 FAXC ADAMTS3 PLEKHG4B ZNF793 KANK1 PRRT2 MUC3A SYT3 ANKRD9 DNAJC22 DCHS2 CACNA1B MEI4 PDE4C CALHM5 PRRX1 APC2 PAK6 PPFIA2 BDKRB2 SHC3 CX3CL1 HDAC11 SMIM10L2A GPRASP3 TMTC1 AFAP1L1 ADGRL3 GABRB1 CYP46A1 CDKL5 SLCO1A2 KCNJ6 ENAH SYT5 TRPC5OS SULT1C2 ZNF257 TM4SF18 CPLX2 MYO10 PTPRG ZNF662 MPV17L SHANK3 PRND GRIA2 AK9 CPEB1 GALNT5 CNTNAP2 RAPGEF3 HSPA4L PNMA8B MYOCD KNDC1 CNR1 DGKB UNC5D GATM NOX5 FREM2 PLXNA2 HOPX RAP1GAP PPP1R3C PPP2R2B PHYHIP RASEF MAGI2 FARP1 CFAP53 RIMKLA PTPRR GTF2H5 CTTN PITX2 UNC79 WWC1 HTR2A KBTBD11 TTC9B ARFGEF3 ZNF704 HRH1 SLC2A10 CMYA5 KCNH1 PHF24 NYAP2 RGMA TTYH1 TNS2 DMRTA1 SAMD5 ADAM23 AZGP1 MUC16 KDR PACRG CFAP184 SNAP91 TMEM213 SHROOM2 CRACD CDK15 ELAVL4 RBFOX3 KIF26B PLEKHH1 MRO HHIPL1 CDHR1 ARHGEF17 SYN2 MEIS3 SH3BGRL2 LMO3 TMEM150C NECTIN3 FAM227A ADD2 WNK2 SEMG2 FRMD6 FAIM2 KLF17 RNF150 CABP4 HAP1 CLEC18A TRPC5 WNK4 PCDHGA9 FUT9 PPP1R26 PNCK IKZF1 LGI4 OTP SLC38A3 ZNF608 PLCB1 NOL4 MAS1 TTC23L KCTD19 PRICKLE2 ZNF99 PPP1R9A CDR2L LCNL1 DNM3 SRCIN1 IGDCC3 SGCZ ZFP37 FGF1 PPFIA4 APOB MYO3A HEYL ZBTB7C SEMA5A FAM131B AIPL1 JPH3 KIF5C TRIM9 PLPPR1 UNC5C USP43 CLDN19 ACBD7 NPAS3 BNC1 OR2H1 KSR2 C1orf198 AVPR1B COL22A1 SLC8A3 NUAK1 ZNF334 LMOD1 KRT8 ATG9B MAPK4 ANKRD30A FZD4 NFASC NXN TAT CARD11 CLSTN2 SORBS1 CRX ALPK2 GP1BB PTPRT SULT4A1 GRIK4 ANKRD34B CHRM3 PCDHB2 GPR12 RFX4 GRXCR2 PODXL WIPF3 NXPH3 PLPP2 IL17RD MUCL3 MDGA2 RND2 OPHN1 SPARC ZNF521 PLCB4 TACC2 ZNF442 IGSF3 MPPED1 SPAG16 ARHGAP29 KLHL4 C2orf78 EPB41L4B FSIP2 CLIP2 MLPH GNAO1 ZNF705D TRPC1 TMEM178B MROH7 DAO DPYSL5 KCNK12 COL8A1 ANK2 MKRN3 PFN2 PTGDS LGI1 HABP4 SIAH3 HS3ST4 PDLIM3 LRRN4CL GAP43 VLDLR RASIP1 FLRT2 KCNH8 CADPS TPD52L1 ANKRD34C FAM186A LARP6 PARD3 SLC47A1 ILDR2 SYT7 LGI3 KCNA1 SLC19A3 KBTBD12 AGAP1 SPATA31C1 PLSCR4 ABLIM3 KCNB1 PTPN14 PAQR6 SALL2 KCTD16 GFRA1 GNG4 DENND2A SAMD12 DLGAP2 POTEI GPR4 PCDH10 PCDH9 ZNF660 LINGO1 STON2 CRMP1 NEFM MYBPC1 PCDH19 NPTXR CACNB3 NUP210 LRRTM3 SLC35F1 PTGIS SH3D19 HOATZ UGT8 SOBP TAFA5 GABRG2 ZDHHC22 ZBTB8B ROR1 POU3F2 PURG TSLP SYT13 CAPN12 RAB40A LMCD1 SVOP LIMCH1 KCNV1 IGSF21 COL27A1 SORBS2 POU3F4 CELSR3 SCHIP1 CBX8 ESYT3 ANKRD45 COL20A1 DRC8 OLIG2 MGST1 STXBP1 NTNG1 OR6K3 ADORA1 SLITRK5 SMIM10L2B IQCJ CCDC180 CYP4F8 CDH8 CLVS2 PTPN21 TRIM67 DPP10 STC2 TECRL CPNE6 KCNQ2 ARHGAP28 TCF21 GRM2 TNR HNF1B ALDH1A3 SH3TC2 CGNL1 SOX21 TOM1L1 ACTN2 FBLN1 NDRG2 ZNF135 IFT70A DNAI4 EXTL1 BNIP3 PCLO PNMA8C PLLP ASB18 GPR17 ZCCHC24 NEURL1B ZNF774 ALDH1L1 TEAD1 THSD4 PHLDB1 PATE2 PSD PCDHB12 PROX1 SVEP1 PTPRN WNT7A ARHGEF4 C1QTNF2 AJAP1 MARVELD3 PCSK2 NEFL ITIH5 HMGA2 CSPG5 KLK2 RPH3A IQUB MINDY4 SYNPR PRDM16 SCN2A OTUD7A PARVA ADGRF5 GNAI1 STMN4 CHL1 CFAP263 PNMA6E DIAPH1 NCS1 THY1 ANKS1B FMN2 CFAP251 UNC13A CACNG8 SCN3B PCDHB11 DDO MT3 MAPK10 C9orf152 OPCML PNMA2 MARK1 CNTN2 FRMD1 GRM8 DLG4 TMEM67 HTR1E KCNH2 NMNAT2 CECR2 B3GALT5 SERPINE2 STMN2 FREM1 TMC2 KCTD1 TMEM130 SLC13A5 RAB6C USP51 LRRN1 PSD2 GYG2 PKHD1 SLC7A10 CDK5R2 RAB3B VGF B3GAT1 VWA5B2 TMPRSS4 DNAH7 PCDHA3 NPHP1 LRRC3 SPRY4 SCN1A NAV2 ATP2B3 PRTG TEX9 DNAH5 NTRK3 GPR26 FRMPD4 ONECUT2 ZBTB47 ZFHX2 DCLK3 IL32 NCAM1 AHNAK2 ASRGL1 CSMD1 NEO1 GPRC5B HOMER2 CORO2B GABRA3 SHC4 REG4 GALR1 CRPPA GULP1 PDE1C SFRP1 NPNT C10orf67 GABRA4 SPEG DNAJB8 B4GALNT1 SERPINA3 CELF5 TRHDE RGSL1 SV2C CHRNA4 HIF3A SV2B GRIA3 SYNPO2 UQCRHL ZFHX4 ARHGAP23 LRRTM4 PRKG1 CNDP1 FGD5 AJUBA FOXP2 KIF6 PSMB11 TMEM231 APBB2 TUBB2B PAK5 DIPK1C HSD17B2 GEMIN6 ADGRV1 VGLL3 ZNF488 PPP2R2C ZIC1 ZFPM2 SLC17A7 PIEZO1 SOX6 ANXA8 MUC5AC PRKAA2 ASPNAT AMOTL2 C8orf34 BCO2 AFAP1 NRXN1 AR PRSS35 SELENBP1 FERMT2 PTPRB OTUD7B MAOB ADAMTS5 CA11 DENND2B MUC6 RIMS2 MYO15A HOMER1 CHCHD6 ADCY2 NALCN KIAA1549L MYLK3 FXYD6 TPD52L3 SHISA9 DNALI1 PALM SCARA3 TP53INP1 CFAP90 COL1A2 PTGFRN SPAG17 HRK FSTL3 JPH4 NDN KRT9 VSTM4 LZTS3 WNK3 MUC5B EPB41L1 CASR PLA2G4D CADM3 CCBE1 ALDH7A1 FLG2 ABCG2 DCHS1 TENM2 NCAN SLC29A4 OPRK1 PRELP CACNG2 PCDH15 OPRM1 NLGN1 SMYD1 PLD5 SOX5 SSTR2 SCAND3 GSTM5 CA12 STX1B CHDH GABRD STK32B HECW1 RAI14 PTCD2 NRXN2 THRA ADAMTS12 EHD2 SHISAL1 NXPH1 DZIP1 SKIDA1 MBOAT2 ZNF385D GPR158 GRIK3 KAZN ITSN1 ACVR2B SLC15A5 C1orf115 FAT4 PPP1R1A XIRP2 ZIC4 LHX1 DYNC1I1 NEGR1 NR2E3 SEMA6D STK33 PAK3 RGS4 LHX9 PPIL6 BSN MAP1B YAP1 CTXND1 GRK4 CLDN16 SYN1 HCN1 JAG2 GALNT17 SHROOM3 ABCA8 CIMAP3 BCAR1 SLITRK3 SPATA6L IGSF9 HPSE2 TINCR

Column: 41467_2019_11783_MOESM12_ESM.xlsx-Sheet1-Supplementary_Data_9_List_of_389_differentially_expressed_genes_between_ventricular_CSF_and_lumbar_CSF_in_TBM_cases
Caption: ventricular CSF from our TBM cases (n = 12). Differential gene expression analysis identified 38**9**  Supplementary Data 9
Genes (360): STX1A RAB3A CNP FNIP2 VXN CAMK2N1 ROBO1 NDRG4 MAP1B KDM3A TMOD2 SNPH TULP4 AQP4 ARHGAP21 PAIP2B SEPTIN8 TTC14 BEX3 DPYSL2 MAPT CHN1 CBS CPED1 TRIO NEURL1B AGAP3 GABRA5 ARHGAP15 ARL3 PPFIA2 RBMS2 FPR3 PTK2 AGPAT1 CABLES1 RUSC2 PINK1 MYO6 OLIG1 ABL2 CTXN1 GPRC5B PODXL ASAP2 IDS CHIC2 GSTM3 KCNQ3 CASKIN1 CRTAP PACSIN1 PPP1R3C ARHGAP33 ARHGAP5 BCAN ALDH2 EPB41L1 LDOC1 KNDC1 CNN3 PCDH1 EEF1A2 TOR1B CX3CR1 SCAMP5 CSRP1 GABBR1 PPP1R1B OPHN1 MAPK8IP1 SLCO1C1 B3GAT1 DDAH1 OLFML3 NRN1 RYR1 AMER2 ASPNAT MAP2 GNG2 PDK4 LRP3 GPM6B TNS3 GOLIM4 BMERB1 S100B METRN C1orf198 FADS2 ATP1B1 RSBN1 SLC17A7 C1orf115 MT1E LZTS3 NEFL JPH4 FXYD6 CLU ZNF331 FAM219A MT1X TPPP APOD TTYH1 GPM6A DUSP8 FKBP9 SLC25A23 KIF5C CDK2AP1 SCARB1 SNTA1 ZNF532 PIP5K1C GALNT15 PIK3R2 CHD5 C1orf21 FBXL16 NEBL SLC13A4 NRSN2 AGPAT3 TRIM2 RHOBTB2 PLCD3 STMN2 SLC4A3 FAM107A SALL1 ZCCHC24 SLC1A3 NHSL3 PSD AKAP12 JPH3 CAMK2A TIMP3 ERC1 SLC25A18 BTBD3 ARNT2 PDE2A ALDH6A1 BHLHE41 NSMF HIPK2 TAFA5 ATP1A2 TSPAN7 MT3 VASH1 RAB6B EPB41L2 CERS1 ALDH4A1 DYNC1LI2 MGLL SPARC MEGF8 ADCY1 BCAS1 MMD DZIP1 GNA12 AGAP2 PALM MAPKBP1 CELSR2 PLPP3 RAPGEF4 ADGRB3 EMX2 NPTXR NACC2 TLN2 ATCAY GFAP MVB12B KIF1C FGF1 SEPTIN3 TCEAL4 PLP1 CTIF CADM4 TAF1D CLIP2 ATP1B2 LPAR1 NRGN DLG4 NCAN CMTM4 PDZD4 PMP22 OSBPL1A C14orf132 GPR37L1 CTNND2 SPTBN2 SHANK1 DISP1 ACACA ATN1 IGFBP7 SPOCK1 RFTN2 FEZ1 GNAO1 STX1B SLCO2B1 BAALC ATRNL1 SUPT20H SMIM3 CKB SEPTIN5 NFIA NBEA RIN2 ALDH1A1 MTURN MAP4 DLGAP3 PDXK PEA15 TNR TREM2 SHC3 PLEKHB1 PSD3 NGRN CPE ADGRB2 MRO ERC2 LLGL1 STON2 PPP1R26 DOCK1 AIFM3 APC2 C1QTNF4 AHCYL2 DPYSL3 SHANK3 PRKAR1B PCDHGC3 NFIX SPIRE1 APLP1 GPRIN1 DFFA MLC1 OLIG2 APOE TBC1D16 FMNL2 CPLX2 PTPRN2 SCG3 CAMSAP2 YWHAH STUM MAST2 HOMER1 BCAR3 SPRED1 CLIP3 MOBP FN1 SNAP25 GRIN1 DENND2A PMP2 ATP9A PFN2 KBTBD11 OLFM1 LYNX1 TUBB2B VSNL1 CDC42BPB GATM AXL ALDH3A2 KIF3C TJP1 KIF1A MTSS2 PKIG CEP170B ATP2B2 TTR GPR34 MAP3K10 SNRK NDRG2 POLR3H PKP4 ABAT SH3GL3 DTNA MAP1A CDC42EP4 PON2 TP53INP2 PAQR6 ZBTB47 WASF3 CA11 DDN SORBS3 IL17D THRA DLG2 SYNPO MRAS SCD5 ZNF629 SELENOW PRXL2A UCHL1 SOX8 LHPP MBP PEBP1 SLC1A2 KIF5A PCDHGB2 PRKCZ NEURL1 DST C3 SMARCA1 EPAS1 SPARCL1 EFHD1 PEG10 NNAT HSD11B1L GJA1 HPCAL4 CEP95 ITGAV DAB2IP CYTH3 MAOB GNG7 PALD1 SORBS1 FGFRL1 ASRGL1 BCL2L2 ANK2 RAB15

Column: 41467_2019_11783_MOESM12_ESM.xlsx-Sheet1-Unnamed_1
Caption: ventricular CSF from our TBM cases (n = 12). Differential gene expression analysis identified 38**9**  Supplementary Data 9
Genes (372): CRTAP C1orf198 SNRK NPTXR DLG4 KCNQ3 CSRP1 TLN2 FBXL16 SPIRE1 GNAO1 RAPGEF4 ADGRB3 PSD STON2 CELSR2 NNAT BHLHE41 MT-ND1 NSMF DTNA MYO6 OLIG1 TULP4 CERS1 MAST2 DLG2 SCARB1 SPRED1 TMOD2 GALNT15 CMTM4 DFFA NFIX EPB41L1 KBTBD11 SLCO1C1 ATP2B2 CEP170B ARHGAP21 PTK2 MRAS OSBPL1A TTC14 SNAP25 CNP RUSC2 GPM6A PEBP1 AQP4 KNDC1 PDXK PCDHGB2 ZNF629 CKB C3 MT-ND6 RAB6B ADCY1 DZIP1 NEURL1 TAFA5 GNA12 MOBP DDN GPM6B CYTH3 ZBTB47 SUPT20H MTURN SLC1A3 PIK3R2 GFAP FADS2 TAF1D OLIG2 RBMS2 ALDH6A1 HPCAL4 CAMK2N1 PCDH1 CPE APOD DPYSL3 MBP MT3 ASAP2 CLU MT-ND5 GNG7 TRIO CADM4 PAIP2B NRN1 PTPRN2 BCAS1 ARHGAP15 PODXL AGAP3 DAB2IP SNTA1 AHCYL2 MT-ND2 ERC2 TTR DENND2A SLC4A3 APOE ARHGAP5 CX3CR1 OLFML3 MT-ATP8 SPARCL1 SLC1A2 B3GAT1 MGLL BEX3 ARL3 KIF5C SPOCK1 NEURL1B LLGL1 SEPTIN8 DUSP8 GABRA5 EEF1A2 POLR3H DYNC1LI2 BCAR3 AGAP2 FXYD6 MAPT IDS ALDH2 TSPAN7 TUBB2B TJP1 S100B EPB41L2 MAP1A C1QTNF4 LZTS3 AMER2 LRP3 FMNL2 FGFRL1 SEPTIN3 GOLIM4 MT1X PALM LDOC1 IL17D MLC1 CDC42BPB C1orf115 MAPK8IP1 NEBL PPP1R1B PDK4 DLGAP3 ANK2 GJA1 SLCO2B1 EFHD1 EPAS1 IGFBP7 STMN2 GPRIN1 SMIM3 RHOBTB2 PRKCZ BCAN GPR34 TNR PRXL2A JPH3 CEP95 PEG10 NFIA DST ABAT VASH1 GPR37L1 FPR3 PKP4 NCAN ZNF331 CBS FEZ1 LYNX1 KDM3A SHC3 MTSS2 ATCAY SEPTIN5 ROBO1 APC2 SHANK3 ATP1B1 ABL2 NACC2 PEA15 AGPAT1 PLEKHB1 SORBS3 ZNF532 PSD3 APLP1 KIF3C SLC13A4 TNS3 SCAMP5 MT1E DOCK1 MAP3K10 PCDHGC3 HIPK2 SPARC MAP4 PMP22 THRA OPHN1 MT-CYB ZCCHC24 CASKIN1 FN1 ASPNAT RIN2 AGPAT3 DDAH1 MMD STX1A SCD5 ERC1 GNG2 PLPP3 ARNT2 BAALC KIF1C TBC1D16 CTIF DISP1 UCHL1 BMERB1 BTBD3 FGF1 NHSL3 CPED1 SLC17A7 NGRN SHANK1 TOR1B MT-ATP6 CA11 METRN PMP2 MAP1B PPFIA2 HSD11B1L PKIG DPYSL2 CAMSAP2 SMARCA1 PLCD3 CDK2AP1 ADGRB2 SYNPO ACACA AKAP12 PINK1 CTNND2 NBEA PAQR6 SCG3 TREM2 JPH4 PACSIN1 ARHGAP33 EMX2 RAB3A MEGF8 OLFM1 CHIC2 ATP1B2 MT-ND4L PALD1 TPPP NDRG4 CABLES1 NEFL VXN GABBR1 SALL1 LPAR1 FAM107A TIMP3 C1orf21 AXL FAM219A GATM MAP2 ALDH4A1 KIF5A SH3GL3 RYR1 TRIM2 ATP9A NRSN2 ATN1 YWHAH TP53INP2 ITGAV CLIP2 CPLX2 CAMK2A PDE2A SLC25A18 CDC42EP4 PFN2 SNPH ALDH3A2 ATP1A2 CHN1 AIFM3 LHPP CNN3 MAOB RAB15 PRKAR1B BCL2L2 C14orf132 VSNL1 MRO MT-ND3 SLC25A23 TCEAL4 WASF3 SOX8 GPRC5B PDZD4 PPP1R3C ASRGL1 RSBN1 MT-CO3 CTXN1 NDRG2 PPP1R26 ALDH1A1 PIP5K1C MT-ND4 FNIP2 GRIN1 SPTBN2 RFTN2 MVB12B PLP1 KIF1A ATRNL1 GSTM3 FKBP9 PON2 SELENOW HOMER1 SORBS1 TTYH1 NRGN MAPKBP1 STUM CHD5 STX1B CLIP3 MT-CO2
